Gene lists read by software from the paper's tables and supplementary files (Rummagene). Names were converted to human gene symbols, whatever the organism studied; row order is not kept.

Genes (1835): ABAT, ABCA3, ABCA8, ABCB1, ABCC3, ABCD2, ABI3BP, ABRA, ACADL, ACBD7, ACHE, ACOT7, ACSBG1, ACTC1, ACTL6B, ACVR2B, ADAM11, ADAMTS1, ADAMTS14, ADAMTS17, ADAMTS5, ADAMTS9, ADAP1, ADAP2, ADARB2, ADCY5, ADCY7, ADD2, ADGRA2, ADGRB3, ADGRD1, ADGRG1, ADGRG6, ADM2, ADORA2A, ADPRHL1, ADRB2, AFAP1L2, AFDN, AFF3, AGAP2, AGMO, AGR3, AGT, AGTPBP1, AGXT, AHCY, AHR, AJUBA, AK1, AKAP12, AKAP5, AKAP6, AKR1B1, AKR1C3, ALDH1A3, ALDH1B1, ALDH5A1, ALDOC, AMIGO1, AMN1, AMOTL2, AMPD1, AMPH, ANGPTL2, ANKRD12, ANKRD29, ANKRD35, ANKRD45, ANKRD46, ANKS1B, ANO6, ANPEP, ANTXR1, ANTXR2, ANXA1, ANXA11, ANXA2, ANXA3, ANXA6, AP3B1, AP3B2, APBA1, APBA2, APBB2, APBB3, APC2, APLNR, AQP1, ARAP3, ARC, ARFGEF3, ARG1, ARHGAP10, ARHGAP21, ARHGAP24, ARHGAP28, ARHGAP33, ARHGAP44, ARHGAP8, ARHGDIG, ARHGEF10L, ARHGEF2, ARHGEF4, ARK2C, ARL4C, ARNT2, ARRB2, ARSJ, ASB4, ASCL1, ASGR1, ASIC1, ASIC4, ASRGL1, ASS1, ASTN1, ATAT1, ATCAY, ATF5, ATG9B, ATOH7, ATP13A2, ATP1A2, ATP1A3, ATP1B1, ATP1B2, ATP2B2, ATP6V0A1, ATP6V0E1, ATP6V1G2, ATP8A1, ATP8A2, ATP8B3, ATP9A, ATRNL1, AVEN, AVP, AZGP1, B3GALNT1, B3GALT2, B3GAT1, B3GNT4, B4GALNT1, B4GALNT3, B4GALT1, BACH2, BAG2, BAIAP2L1, BAIAP3, BARHL2, BARX1, BASP1, BCL11A, BDKRB2, BHLHE23, BHLHE40, BHMT, BICC1, BICDL1, BIN1, BIRC7, BLCAP, BMERB1, BMP1, BMP2, BMP5, BNC1, BNC2, BNIP3, BOC, BPIFB4, BRSK1, BRSK2, BSN, BTNL9, C12orf42, C1QL4, C1orf21, C1orf94, C2orf80, C3orf52, C4orf17, CA12, CA9, CABP1, CACNA1A, CACNA1B, CACNA1D, CACNA1E, CACNA1I, CACNA2D4, CACNB1, CACNG2, CACNG4, CADM3, CADM4, CADPS, CALB1, CALCRL, CALHM5, CALY, CAMK1D, CAMK2B, CAMK2N2, CAMK4, CAMKV, CAMSAP2, CAMSAP3, CAMTA1, CAND2, CAP2, CARMIL3, CARNS1, CASP4, CASP7, CASZ1, CATSPERG, CAVIN1, CBLN4, CCDC136, CCDC184, CCDC3, CCDC33, CCDC69, CCDC8, CCDC88B, CCDC88C, CCL11, CCL20, CCN5, CCNA1, CCND3, CCNG1, CCNG2, CCSAP, CD109, CD164, CD2, CD200, CD248, CD34, CD44, CD63, CD8A, CDC25B, CDC42BPG, CDC42EP2, CDH11, CDH2, CDH22, CDH6, CDH9, CDHR1, CDHR2, CDHR3, CDK5R1, CDKL2, CDKN1C, CDKN2D, CDS1, CEBPA, CELF3, CELF4, CELF5, CELF6, CELSR2, CELSR3, CEND1, CENPV, CERCAM, CFAP263, CFAP95, CFHR3, CFL2, CHAT, CHCHD6, CHD5, CHML, CHMP3, CHODL, CHRD, CHRNA2, CHRNA3, CHRNA4, CHRNA5, CHRNA6, CHRNB2, CHRNB4, CHST8, CHSY1, CILP2, CITED2, CKAP4, CKMT1B, CLASP2, CLDN19, CLDN3, CLEC1A, CLEC2L, CLEC3B, CLVS2, CMIP, CMKLR1, CMTM7, CNGA3, CNIH2, CNKSR3, CNNM1, CNPY4, CNTFR, CNTN1, CNTN2, CNTNAP5, COL12A1, COL14A1, COL16A1, COL21A1, COL23A1, COL24A1, COL26A1, COL5A1, COL5A2, COL5A3, COL6A3, COLEC12, COLGALT2, CORO1A, CORO2B, CORO7, COTL1, COX6B2, CPLX1, CPLX3, CPNE7, CPNE9, CPVL, CPZ, CRABP2, CRB1, CRB2, CREB3L1, CREB3L2, CREB5, CREG2, CRHBP, CRHR1, CRHR2, CRISPLD2, CRMP1, CRTAP, CRYBG3, CSDC2, CSPG4, CSPG5, CSRNP3, CTDSPL, CTNNA2, CTNND2, CTSK, CTSS, CTTNBP2, CUBN, CUX2, CX3CR1, CXADR, CXCL12, CXXC4, CYB561A3, CYB5R1, CYBRD1, CYP1B1, CYP2J2, CYP2S1, CYP46A1, CYRIA, CYTIP, DAAM1, DAAM2, DAB1, DACT2, DCAF6, DCK, DCLK1, DCLK2, DCN, DDAH1, DDC, DDR2, DDX25, DEFB1, DENND11, DENND1C, DENND2A, DEPP1, DEPTOR, DGAT2, DGKI, DHRS13, DHRS2, DIRAS1, DIRAS3, DISP2, DISP3, DKK2, DLG1, DLG4, DLGAP1, DLGAP2, DLGAP3, DLL3, DLL4, DLX3, DMPK, DMTN, DMXL2, DNAJB5, DNAJC21, DNAJC22, DNAJC6, DNER, DNM3, DNMT3B, DOCK3, DOCK4, DOK4, DOP1B, DPF1, DPP10, DPT, DPYD, DPYSL4, DPYSL5, DQX1, DRAXIN, DRC5, DRD4, DSCAML1, DSE, DTX1, DTX3, DTX4, DUOX1, DUOX2, DUSP1, DUSP16, DUSP26, DUSP5, DUSP8, E2F8, ECEL1, ECM2, ECT2, EDN1, EDNRA, EEF1D, EFEMP1, EFHD2, EFNA3, EFNB2, EFR3B, EGFL7, EHD2, EIF3E, EIF4E1B, ELAPOR1, ELAVL2, ELAVL3, ELAVL4, ELFN2, ELMO1, ELN, ELOVL1, ELOVL2, ELOVL4, EMILIN1, EMILIN2, EMILIN3, EMP2, EMP3, EN1, ENC1, ENG, ENKUR, ENO2, ENPP1, ENPP2, ENPP6, ENTREP2, EPAS1, EPB41L1, EPB41L4A, EPHA10, EPHA4, EPHA8, EPHB1, EPHB4, EPS8L1, EPS8L2, ERBB2, ERBB3, ERC2, ERO1A, ESRRA, ESYT1, ESYT3, ETS1, EVC, EVL, EYA1, EYA4, F11R, F2RL1, F2RL2, FABP3, FABP6, FABP7, FADS6, FAIM2, FAM114A1, FAM117B, FAM120A, FAM131B, FAM163B, FAM167A, FAM169A, FAM174B, FAM219A, FAM234B, FAM241B, FAM43A, FAM81A, FAS, FAT3, FAT4, FAXC, FBLN1, FBLN2, FBN1, FBN2, FBXL16, FBXL7, FBXO10, FBXO21, FBXO40, FBXO41, FBXW4, FCGRT, FCHO1, FDCSP, FGF10, FGF11, FGF12, FGF14, FGF17, FGF19, FGF7, FGFBP1, FGFR4, FGL2, FHDC1, FIBCD1, FIGN, FJX1, FKBP14, FKBP1B, FKBP7, FLNC, FLRT1, FLRT2, FLVCR2, FMN2, FN1, FN3K, FNBP1L, FNIP2, FOLH1, FOSL2, FOXC1, FOXF1, FOXK1, FOXO1, FRMD3, FRMD4A, FRMD5, FRMD6, FRRS1L, FRY, FRZB, FSHR, FST, FSTL1, FUT3, FUT5, FUT9, FXYD3, FXYD7, FYCO1, FZD10, FZD3, FZD4, FZD5, GABBR1, GABRB1, GABRB3, GABRD, GAD1, GAD2, GADL1, GALNS, GALNT12, GALNT9, GALP, GAP43, GAS1, GAS2L3, GBP5, GCA, GCK, GCNT2, GDAP1, GDAP1L1, GDF6, GDPD5, GFOD1, GGTA1, GHR, GIPR, GIT1, GJA5, GLB1L2, GLCCI1, GLDC, GLS2, GLT8D2, GLTPD2, GLYATL1, GMDS, GMPPA, GNAO1, GNAZ, GNG13, GNG2, GNG3, GNG4, GNG7, GNG8, GNRH1, GOLGA7B, GOLT1A, GPC2, GPD1L, GPER1, GPM6A, GPNMB, GPR137C, GPR139, GPR141, GPR153, GPR158, GPR160, GPR21, GPR22, GPR61, GPR85, GPRC5C, GPRIN1, GPRIN2, GPRIN3, GPX8, GRAP, GRB7, GREM2, GRIA1, GRIA2, GRIA4, GRIK5, GRIN1, GRIN2B, GRIN2C, GRIN2D, GRIP1, GRIP2, GRK3, GRN, GSE1, GSX2, GUCA1A, GXYLT2, GYG1, H2BC12, H6PD, HAPLN2, HAPLN3, HAS1, HAS2, HBEGF, HCN3, HCN4, HDAC5, HDAC9, HECW1, HERC1, HES5, HEY2, HHATL, HHIPL1, HID1, HIF1AN, HILPDA, HIPK3, HIPK4, HKDC1, HLA-DRB1, HLX, HMCN1, HMGA1, HMGCR, HMGCS1, HNF4A, HOMER3, HOOK1, HOXA10, HOXA11, HOXA13, HOXB13, HOXD13, HPCA, HPCAL1, HPCAL4, HPX, HSD11B1, HSDL1, HSF4, HSPA12B, HSPA2, HSPB1, HSPG2, HTR1E, HTR5A, HTRA1, HYCC2, ICA1, ICMT, ICOSLG, ID3, IFRD2, IGDCC3, IGDCC4, IGF2R, IGFBP4, IGFBPL1, IGFL2, IGSF10, IGSF9, IGSF9B, IKZF2, IL11, IL11RA, IL1R1, IL4R, IL6, IL6R, ILDR2, ILRUN, IMPA2, IMPDH2, INA, INHA, INPP4B, INPP5D, INPPL1, INSL5, INSM1, INSM2, INSYN1, IP6K3, IPO4, IQGAP2, IQSEC3, IRS2, IRX2, IRX6, ITGA11, ITGA5, ITGA8, ITGA9, ITGB1, ITGB3, ITIH5, ITPR1, ITPRID2, ITPRIPL2, JAK3, JAKMIP1, JAKMIP2, JAM3, JARID2, JDP2, JPH1, JPH2, JPH3, KANK2, KANK4, KATNAL1, KAZALD1, KBTBD11, KBTBD6, KCNA5, KCNA6, KCNB1, KCNB2, KCNC1, KCNC2, KCNH4, KCNH6, KCNH7, KCNH8, KCNIP1, KCNIP3, KCNJ3, KCNJ4, KCNJ5, KCNJ9, KCNK12, KCNK15, KCNK3, KCNQ2, KCNQ3, KCNS3, KCTD12, KCTD13, KCTD16, KCTD7, KERA, KHDC3L, KHDRBS2, KIAA0319, KIAA0408, KIAA0513, KIAA1549L, KIAA1958, KIDINS220, KIF16B, KIF1C, KIF21A, KIF21B, KIF3A, KIF3C, KIF5A, KIF5C, KIFC2, KIRREL3, KISS1R, KLF2, KLF4, KLF5, KLF7, KLHDC8A, KLHL1, KLHL14, KLHL21, KLHL23, KLHL30, KLHL32, KLHL38, KLHL41, KLK6, KNDC1, KREMEN1, KRT80, KRTAP5-1, KRTAP5-2, KSR2, L1TD1, LAMA2, LAMB1, LAMC1, LAMP5, LAPTM4A, LBH, LCOR, LCORL, LDB3, LDLRAD2, LDLRAP1, LGALS1, LGI1, LGI2, LGR5, LHFPL2, LHFPL4, LHFPL6, LHX1, LHX8, LIFR, LIMA1, LIN28B, LINGO1, LINGO3, LIPA, LIX1, LMNA, LMNTD2, LMO1, LMO2, LMO3, LMO7, LMTK1, LMTK2, LMTK3, LONRF2, LOXL1, LOXL2, LPAR1, LPAR2, LRATD1, LRATD2, LRFN1, LRP2BP, LRP8, LRRC14B, LRRC2, LRRC20, LRRC26, LRRC3, LRRC39, LRRC55, LRRC7, LRRK1, LRRN1, LRRN3, LRRN4CL, LRRTM2, LRRTM3, LRTM1, LSP1, LUM, LYPD6, LZTS3, MACIR, MADCAM1, MAFA, MAFF, MAGEL2, MAGI1, MAGI2, MAGI3, MALL, MAML3, MAMSTR, MAN2B1, MAP1B, MAP1LC3A, MAP2, MAP3K10, MAP3K9, MAP6, MAP7, MAPK10, MAPK11, MAPK8IP2, MAPRE2, MAPT, MARK1, MAST1, MAT1A, MATCAP1, MATCAP2, MATN2, MCF2L, MCF2L2, MCM4, MCOLN3, MCU, ME3, MEF2A, MEGF10, MEIS1, MEST, MET, MFAP2, MFAP4, MFAP5, MFNG, MGAT4A, MGAT5, MGAT5B, MGP, MICAL3, MIDEAS, MKRN3, MLLT11, MLXIPL, MME, MMP14, MMP15, MMP2, MMP24, MN1, MOCOS, MORN4, MPP2, MPPED2, MRAP2, MS4A6A, MSC, MSI1, MSR1, MSRB3, MSTN, MSX1, MT1A, MT1E, MT1F, MT1X, MT2A, MT3, MTCL3, MTG1, MTHFD2, MTMR4, MTMR7, MTMR9, MTSS1, MTTP, MUSK, MUSTN1, MVP, MXD1, MYADM, MYC, MYCBP, MYCN, MYF5, MYF6, MYH2, MYH3, MYL12A, MYL7, MYLIP, MYLK2, MYO1C, MYO5A, MYO6, MYOF, MYT1, MYT1L, NALCN, NALF1, NAPB, NAV2, NAV3, NBL1, NCAM1, NCKAP5, NCOA1, NCOA7, NDRG4, NEBL, NECAB2, NECAB3, NECAP1, NEDD9, NEFL, NEFM, NEGR1, NEK7, NEK9, NELL2, NETO2, NEU4, NEUROD1, NEUROG2, NFASC, NFATC4, NGEF, NHLH2, NIBAN1, NID1, NIM1K, NIPAL4, NKAIN1, NKAIN2, NLGN1, NLK, NMNAT2, NMRK2, NMU, NNMT, NOG, NOL4L, NOS1AP, NOS3, NOTUM, NOVA1, NOVA2, NPAS3, NPC1, NPNT, NPTX1, NPTX2, NPTXR, NPVF, NQO1, NR1H4, NR3C2, NREP, NRGN, NRN1, NRP2, NRSN1, NRXN1, NRXN2, NRXN3, NSD2, NSG1, NSG2, NTM, NTNG1, NTRK2, NTSR1, NUAK1, NXPH3, NYAP1, NYAP2, OAF, OBSCN, OGN, OLFM1, OLFML1, OLFML2A, OLFML2B, OLFML3, OLIG1, OLIG2, OMD, ONECUT1, ONECUT2, OPCML, OPRL1, ORM1, OSR2, OSTC, OTX1, OXTR, P2RX3, P3H1, P3H2, P3H3, P4HA2, P4HA3, PABPC4, PACSIN3, PAFAH1B3, PAH, PAIP2B, PAK5, PAK6, PALM2AKAP2, PALMD, PAPPA2, PAQR3, PAQR5, PAQR9, PARD6B, PARP9, PARVA, PASK, PAX5, PAX7, PAX9, PBX3, PCCA, PCDH17, PCDH18, PCDH9, PCDHB1, PCP4L1, PCSK1, PCSK6, PDE1B, PDE2A, PDE4A, PDE7B, PDGFB, PDGFD, PDGFRA, PDGFRL, PDIA2, PDIK1L, PDK1, PDK4, PDLIM3, PDLIM4, PDXP, PDYN, PDZD7, PEA15, PEAR1, PEDS1, PEX5L, PFKFB3, PFKFB4, PFKM, PFKP, PGA5, PGAP1, PGBD5, PGF, PGM2L1, PGM5, PHETA2, PHLDB2, PHLPP1, PHYHD1, PHYHIP, PIK3C2B, PITHD1, PITPNC1, PITPNM3, PITX2, PKDCC, PKIA, PKLR, PLAC9, PLAGL1, PLAT, PLAU, PLCB1, PLCD4, PLCH1, PLCH2, PLCXD2, PLD1, PLEK2, PLEKHG3, PLEKHG4B, PLEKHH2, PLIN2, PLPP3, PLPPR5, PLSCR3, PLSCR4, PLXNB1, PMEPA1, PMP22, PNMA2, PNMA8B, PNPLA3, PODXL2, POGLUT2, POGLUT3, POPDC1, POPDC3, POU2F2, POU3F1, POU3F3, POU4F2, POU6F1, PPFIA2, PPFIA3, PPIC, PPM1E, PPM1F, PPM1J, PPP1CA, PPP1R13L, PPP1R14A, PPP1R14C, PPP1R16B, PPP1R27, PPP1R3A, PPP2R2B, PPP2R2C, PPP2R5B, PRAG1, PRDX6, PRELP, PREX2, PRG2, PRKAG3, PRKAR2B, PRKCB, PRKCG, PRKCZ, PRKG1, PRLR, PRND, PROCR, PROX1, PRPH, PRR16, PRRT2, PRRX1, PRRX2, PRTFDC1, PSD, PSD2, PTGER4, PTGFR, PTGS2, PTH2, PTK7, PTPN5, PTPRF, PTPRH, PTPRJ, PTPRN2, PTPRO, PTPRS, PTPRZ1, PXDN, PXK, PXN, PXYLP1, PYCR1, PYDC1, PYGM, QPCT, QPRT, RAB11FIP4, RAB26, RAB39A, RAB3A, RAB3B, RAB3C, RAB3IP, RAB6B, RACGAP1, RADIL, RALGPS1, RALGPS2, RALYL, RAP1GAP, RAPGEF5, RARA, RARG, RASAL1, RASD1, RASD2, RASGEF1A, RASGEF1B, RASGRF1, RASGRP1, RASGRP2, RASL10B, RASSF3, RASSF4, RASSF7, RBCK1, RBFOX3, RBM24, RBM47, RBP1, RCC2, RCN1, RCN3, RCOR2, RECK, RELL2, REM2, RERG, RFK, RFLNB, RFPL1, RFPL2, RFX3, RFX4, RGS10, RGS17, RGS7BP, RGS8, RHBDL3, RIC3, RIMKLA, RIMS1, RIMS2, RIN3, RIOX2, RIPPLY2, RIT2, RNASE1, RND1, RND2, RNF125, RNF141, RNF144B, RNF152, RNF186, RNFT2, ROBO2, ROR2, RPE65, RPH3A, RPL10A, RPL12, RPL13A, RPL22L1, RPL28, RPL31, RPL35, RPLP0, RPP25, RPS12, RPS6KL1, RPS9, RPSA, RRBP1, RREB1, RSBN1, RSPH9, RSPO1, RTN1, RTN2, RTN3, RUFY3, RUNDC3A, RUNDC3B, RUNX1, RUSC2, S100A11, S100A4, S100A8, S1PR1, S1PR2, S1PR3, SAMD10, SAMD11, SAMD14, SAMD9L, SAPCD2, SBK1, SCAMP5, SCD5, SCG3, SCGB3A1, SCN1A, SCN2A, SCN3A, SCN3B, SCN4A, SCN8A, SCNN1A, SCOC, SCPEP1, SCRT1, SCRT2, SDC1, SDC2, SDCBP2, SEC11A, SEC11C, SEC14L5, SEC24D, SELENBP1, SEMA3D, SEMA3F, SEMA3G, SEMA4A, SEMA4G, SEMA6B, SEMA7A, SERPINB9, SERPINF1, SERPINH1, SERTAD3, SERTM1, SESTD1, SETD7, SEZ6L, SFN, SFRP2, SFXN1, SGCD, SGIP1, SGMS2, SGSM1, SH2D3C, SH2D5, SH2D7, SH3D19, SH3GL2, SH3PXD2A, SH3RF2, SHANK1, SHC1, SHC3, SHISAL1, SHQ1, SHTN1, SIM1, SINHCAF, SIPA1L3, SIRPA, SIX1, SIX2, SIX4, SIX5, SKA2, SKIDA1, SKOR1, SLAIN1, SLC10A4, SLC12A5, SLC12A8, SLC15A2, SLC16A14, SLC16A4, SLC16A9, SLC17A6, SLC17A7, SLC18A3, SLC1A2, SLC1A6, SLC22A23, SLC22A3, SLC24A2, SLC25A22, SLC25A24, SLC25A27, SLC26A2, SLC27A2, SLC29A1, SLC2A10, SLC2A3, SLC2A4RG, SLC32A1, SLC35F1, SLC40A1, SLC43A1, SLC43A2, SLC44A1, SLC45A4, SLC4A8, SLC60A1, SLC6A1, SLC6A13, SLC6A15, SLC6A3, SLC6A7, SLC7A11, SLC7A14, SLC7A2, SLC7A7, SLC8A1, SLC8A2, SLC9A9, SLFN11, SLFN5, SLIT1, SLITRK1, SMAP2, SMARCD2, SMC6, SMIM29, SMOC2, SMPD3, SMTNL2, SNAI1, SNAI2, SNAP23, SNAP91, SNCA, SNCB, SNTB2, SNX10, SNX9, SOCS2, SOCS7, SORBS2, SORL1, SOSTDC1, SOX1, SOX11, SOX2, SOX21, SOX4, SOX5, SOX8, SPAG4, SPATA13, SPATS2L, SPG21, SPIDR, SPIRE2, SPMIP5, SPNS2, SPON1, SPP1, SPRING1, SPRR3, SPSB4, SPTBN2, SPTBN4, SRCIN1, SREBF1, SRGAP3, SRRM3, SRRM4, SSPN, SSTR2, ST18, ST3GAL6, ST8SIA1, ST8SIA2, STAG3, STARD13, STAT6, STEAP3, STK3, STK32B, STK38, STK38L, STK39, STMN2, STMN3, STMN4, STOX2, STRBP, STX12, STX1A, STXBP1, STXBP5L, SULF2, SULT4A1, SUMF1, SV2A, SVIL, SVIP, SVOP, SYBU, SYN2, SYN3, SYNDIG1L, SYNGR2, SYNGR3, SYNJ1, SYNJ2, SYT1, SYT11, SYT13, SYT16, SYT3, SYT5, SYT7, TAC3, TAFA2, TAGLN3, TARBP1, TBC1D2B, TBX1, TBX15, TBX3, TCEA3, TCF15, TCTA, TEAD2, TEAD4, TEF, TEKT2, TET1, TFF2, TFR2, TGFB3, TGFBR2, TGFBR3, TH, THBD, THBS1, THBS3, THSD4, THSD7A, THY1, TIGD3, TJP3, TLCD3B, TLCD4, TLE4, TLN1, TMC4, TMEFF1, TMEFF2, TMEM100, TMEM109, TMEM119, TMEM121B, TMEM130, TMEM145, TMEM170B, TMEM178A, TMEM182, TMEM196, TMEM214, TMEM26, TMEM260, TMEM38B, TMEM39A, TMEM64, TMEM74, TMEM74B, TMEM8B, TMOD2, TMTC1, TNFAIP6, TNFRSF11B, TNFRSF1A, TNFSF13B, TNFSF4, TNIK, TNNI3, TNPO2, TNS2, TNS3, TOP2A, TOX, TOX2, TP53, TPM1, TPPP, TPPP3, TRAM2, TRH, TRIB1, TRIB2, TRIL, TRIM2, TRIM24, TRIM38, TRIM46, TRIM54, TRIM62, TRIM63, TRIM67, TRIM71, TRIM9, TRIP6, TRPC6, TRPS1, TRPV2, TRPV4, TSHZ3, TSKU, TSPAN13, TSPAN2, TSPOAP1, TSPYL4, TTBK1, TTC9B, TTYH2, TUB, TUBB2A, TUBB2B, TUBB3, TUBB4A, TUBB6, TWIST1, TXNDC5, UBE2E3, UBL3, UGT3A1, UGT3A2, ULBP2, UNC13A, UNC5A, UNC79, USH1G, USO1, USP49, UTS2B, UXS1, VAMP2, VANGL2, VAT1L, VAV2, VCAN, VDR, VEGFA, VEPH1, VGLL3, VILL, VIP, VIPR1, VSTM4, VSX2, VTCN1, WARS1, WASF1, WDR17, WDR47, WDR54, WHRN, WIF1, WIPI1, WNT10B, WNT11, WNT5A, WNT6, WNT7B, WRNIP1, WSB1, WWC1, WWTR1, XIRP1, XKR7, XPR1, YAP1, YBX2, YBX3, YPEL4, YWHAH, ZBBX, ZBTB16, ZC3H6, ZCCHC24, ZDHHC22, ZDHHC5, ZFR2, ZMIZ1, ZNF106, ZNF25, ZNF469, ZNF471, ZNF502, ZNF532, ZNF536, ZNF540, ZNF558, ZNF608, ZNF667, ZNF697, ZNF804A, ZNF835, ZPLD1, ZSWIM5
Column: DataSheet2.XLSX-21-AARD
Caption: Click here for additional data file

Genes (321): ACACA, ACBD7, ACOT2, ACVRL1, ADGRG6, ADM, AFAP1L1, AGGF1, AJUBA, ALPK2, AMPD3, ANGPT2, ANGPTL4, ANK1, ANKRD7, ANXA2, ARHGAP24, ARID5B, ARSL, ATF7, ATP1A2, ATP8B3, AXL, B3GNT2, B4GALT5, BAMBI, BBS9, BDNF, BICD1, BOC, BST2, BTN3A2, C5, C7, CALCRL, CAPN6, CCDC125, CCKBR, CCR1, CD70, CD82, CD93, CDH11, CDH6, CDKN1A, CDKN2B, CHRDL1, CHSY3, CITED2, CLCNKB, CNTNAP2, COL15A1, COL3A1, COL5A1, COL5A2, COLEC12, COMMD7, COMT, CPED1, CRABP2, CRIP2, CRLF1, CRYZ, CSRP1, CYP1B1, DACH1, DAG1, DDR1, DDX60, DEFB115, DENND2D, DEPDC1, DESI2, DKK1, DLK1, DLX5, DMD, DPYSL5, DRC11, DSCAM, DYNLT3, ECM1, EFEMP2, EFNA5, EGFLAM, ELF3, EMC10, ENC1, EPHA4, EPHA7, ESAM, ETV4, FAM184A, FAR2, FBN2, FGF2, FGFBP3, FLRT3, FOXC1, FRZB, FZD2, FZD4, FZD5, GADD45B, GAP43, GASK1B, GATA4, GDF6, GIPR, GLT1D1, GPC3, GREB1L, GRIPAP1, HAND1, HAPLN1, HAPLN3, HAS2, HERC5, HLA-C, HMGB3, HOXB2, HOXB6, HS6ST2, HSPA2, IFI16, IFI44L, IGDCC3, IGF2, IGFBP7, IL2RB, IL7R, IMPDH1, INSIG1, ISL1, ITGA11, ITGA9, JCAD, JUN, KCNC3, KCND1, KCNJ3, KCNJ5, KCP, KHDRBS3, KIF19, KLF6, KLHL4, LAMC3, LEF1, LGALS3BP, LHX2, LINGO3, LIX1, LMO2, LOX, LRATD2, LRFN5, LRIG3, LRP10, LRP1B, LRRC4B, LRRC61, LRRN3, LRRTM1, LYPD6B, MAB21L1, MAB21L2, MAGEA4, MAN1A1, MAP1LC3C, MAP2, MCTS2, MDGA2, MID1IP1, MMP28, MN1, MORC4, NDRG4, NEBL, NEDD9, NEK9, NELL2, NFE2L3, NHLRC1, NIPA1, NIPAL3, NKX2-5, NPNT, NR2F2, NR3C1, OGDHL, OLFM1, OTUD5, OTX1, PALLD, PAMR1, PAQR6, PAX6, PAX8, PCDH10, PCDH15, PCDHGA10, PCDHGA3, PCDHGB5, PCDHGB7, PCDHGC4, PDGFA, PDGFRA, PFKFB3, PHLDB2, PIM2, PIMREG, PITX1, PLCB2, PLVAP, PM20D2, PQBP1, PRICKLE1, PROS1, PRSS8, PSMD5, PTH2R, PTPRD, PUDP, RARRES2, RAX, RENBP, RGMA, RHOB, RIC1, RIGI, RIPOR2, RLN2, RNASE1, RNF145, RPL39L, RPS6KA3, RWDD2B, S100A10, S100A11, S100A6, SAT1, SCG2, SCML1, SCUBE1, SCUBE3, SDC2, SEL1L3, SEMA3E, SERPINE2, SERPINF1, SFN, SGK1, SH2D3C, SH3BP4, SHTN1, SIX3, SKA3, SLC35A2, SOBP, SOX17, SOX5, SPIDR, SPOCK1, SPP1, SRRM4, ST3GAL1, STAT1, STING1, SVEP1, SYNJ2BP, TAFA5, TARDBP, TASOR2, TBC1D15, TBR1, TBX15, TBX3, TCEAL7, TFAP2A, TFE3, TGFB1, TGFBI, THUMPD3, TIMM17B, TMC8, TMEM132C, TMEM200B, TMSB15A, TNIK, TNS2, TP53I11, TP53I3, TPM1, TRIM22, TRIM5, TWIST1, TXNRD2, TYW3, UAP1L1, UQCC1, VEGFD, VIM, VLDLR, WDR72, WLS, WNT3, WNT8B, WSCD1, YWHAE, ZEB2, ZFP57, ZNF136, ZNF22, ZNF471, ZNF503, ZNF521, ZNF562, ZNF597, ZNF619, ZNF717
Column: DataSheet2.XLSX-23-TBX18
Caption: Click here for additional data file

Genes (127): ACOT2, ACSF3, ANXA11, ASPNAT, ATXN7L3, BBS12, BBS7, C1orf115, C3orf80, CA13, CASP5, CCL19, CCL8, CD300E, CDK2, CEP152, CFAP206, CHIT1, CHORDC1, CISH, CLDN1, CSF2, CXCL6, DDX52, DLL4, DNAJB13, EDN1, EVC2, FAM111A, FAM124A, FAM177A1, FGF2, FGFR1OP2, FNDC10, FZD7, GK5, GM2A, GTF2E2, HDHD5, HECW2, HHLA2, HPSE, HYCC1, IFT81, IGFN1, IL12B, IL19, IL23A, IL2RA, IL6, INHBA, JRKL, KANSL1L, KCNJ15, KLC2, KRCC1, KTN1, LOXL2, MAPRE3, MCFD2, MCTP2, MMP8, MPND, MYEOV, NAGLU, NAMPT, NEK11, NKX3-1, NME7, NOD2, NT5E, OSM, OTOF, P3H2, PF4, PGAP3, PHTF1, PID1, PLCB4, PLEKHN1, PLXNB1, PPBP, PPM1H, PRDM8, PROCR, PRXL2B, PTGES, PTGS2, PVALB, R3HCC1, RASEF, RETN, RUBCNL, RYR1, S100A12, SCARF2, SDCCAG8, SERPINA9, SERPINB7, SERPINB9, SGK1, SLC25A37, SLC45A1, SMO, SMPDL3A, SNX25, SOX13, SOX5, SPARC, STAC, STX1A, TEFM, TGFA, TIA1, TMEM54, TMPRSS9, TSPAN33, TTLL7, TYRO3, VCAN, VEGFA, VWCE, WASF1, ZDHHC13, ZDHHC2, ZNF414, ZNF654
Column: DataSheet2.XLSX-24-CCL20
Caption: Click here for additional data file

Genes (170): ABRA, ACTRT3, ADA, ADAMTS9, ADGRE2, ADRA2B, ANGPT2, ANGPTL4, ANKRD37, ARC, ARID5A, ATF3, AZGP1, BACE2, BAG3, BCL2A1, C11orf96, C1orf162, C4orf54, C5AR1, C5AR2, CALCA, CCL3, CCL4, CCL4L2, CD300A, CD300C, CEBPB, CKS2, CNTN1, CSRNP1, CST7, CXCL16, DDIT3, DDIT4, DDX39A, DEPP1, DNAJB1, DUSP2, DYRK3, EFNA1, EGR1, EGR2, EGR4, EIF4A3, EIF4EBP1, ERF, F2RL3, FAM217B, FERMT3, FOSB, FPR1, FXYD3, GADD45B, GADD45G, GLA, GPR84, H1-2, H2AC19, H2AC8, H2BC18, H2BC21, H2BC5, H2BC8, H3C10, H4C5, HILPDA, HOMER1, HSPA1A, HSPA1B, HSPA6, HSPB1, HSPE1, ICOSLG, IER3, IER5, IFI30, IFITM2, IGFLR1, IL1B, IL1RN, IL4I1, IP6K3, ISG20, JUN, JUNB, JUND, KCTD11, KIF19, KIFC1, LDLR, LILRB3, LMNA, LYPLA1, MAFF, MAPKAPK2, MMP19, MXD1, MYO1G, NFIL3, NFKB2, NFKBIA, NFKBID, NGFR, NPAS4, NR4A1, NR4A2, NXT1, OLR1, OSTN, PCDHA5, PCDHB2, PER1, PGAM2, PLAUR, PLEKHF1, PLIN2, PNP, POLR1H, PPP1R15A, PTPN6, RAB20, RELT, RGS16, RGS2, RHBDF2, RNF122, ROM1, RPL36AL, RPS6KA1, RRAD, S100A11, S100A8, S100A9, SAT1, SBNO2, SCAI, SERPINA1, SERPINE1, SERPINH1, SFN, SIPA1, SLC11A1, SLC16A3, SLC16A7, SLC2A13, SLC2A5, SLC39A10, SNAI1, SPP1, STX11, STXBP2, TCIRG1, TENT5C, TGFB1, THEMIS2, TMBIM1, TMIGD3, TNFAIP6, TNFRSF1B, TNFSF9, TNIP2, TREML1, TRIP10, TYMP, UBC, ZACN, ZC3H12A, ZHX1-C8orf76, ZNF331
Column: DataSheet2.XLSX-26-TNFRSF12A
Caption: Click here for additional data file

Genes (180): ADAM11, ADAMTS2, ADTRP, ANKRD66, ARL4D, ARPP19, ATOH8, ATP1A3, BARX1, BCL2, BCL6, CA10, CA2, CACNA1H, CACNG3, CAMK4, CAMKK2, CARD11, CCN2, CCNO, CD6, CDA, CDH22, CEBPB, CEBPD, CHGB, CHSY1, CLEC5A, CNTN6, CP, CREB3L1, CRYM, CYP26B1, CYP4B1, DACH1, DCHS2, DHCR24, DHRS7C, DIO3, DIRAS1, DIRAS2, DYNC1I1, EDN1, ELK1, EPHA10, EPHA5, EXOC3L4, FAM107A, FAM181A, FAM181B, FAM43A, FIBCD1, FILIP1, FKBP5, FREM3, FRMPD2, FZD7, GAP43, GCNA, GFAP, GLI2, GPD1, GRAMD1C, GSX1, HAND1, HAND2, HIC1, HIF3A, HMGCR, HMGCS1, HOXA10, HOXA4, HOXA7, HOXC10, HOXC6, HR, HS3ST4, HTR2C, IDI1, IL17REL, INF2, IQGAP3, ITGA10, ITGB4, KCNE4, KCNK1, KDF1, KLF15, LARGE1, LONRF3, LPP, LYNX1, MAT2A, MFSD6, MID1IP1, MISP, MKNK2, MSMO1, MSX1, MT1E, MT1F, MT1G, MT1H, MT1M, NEFL, NEFM, NELL1, NEUROD1, NEUROD6, NFKBIA, NKG7, NPFFR2, NPW, NR4A2, NRN1, NUDT4, NXPH4, OLFM3, OTP, PAK1, PAQR6, PARD3, PAX2, PCDH17, PCSK2, PDK4, PDLIM5, PHYHD1, PLAGL2, PLOD2, PPEF1, PRF1, PRTN3, PTCH1, PXN, RASGRP1, RFLNB, RGS4, RHOBTB3, RIMS1, RMI2, ROCK1, RPH3A, SACK1H, SC5D, SCN3B, SEC14L1, SEMA3E, SERPINE2, SGK1, SH3BP5, SHISAL1, SIRPB1, SIX1, SLC11A1, SLC14A1, SLC30A3, SLC39A10, SLCO2A1, SMIM43, SOWAHB, SPHKAP, SPON2, SQLE, SRARP, STK17B, STUM, SYT4, TAC1, TBX5, THEMIS, TMEM38A, TNFRSF18, TNIP3, TOB2, TRIM29, UHRF1, WNT10B, ZCCHC8, ZNF831
Column: DataSheet2.XLSX-27-RP11-165I9
Caption: Click here for additional data file

Paper: PMC8554124 (part 6 of 20)
